Gene lists read by software from the paper's tables and supplementary files (Rummagene). Names were converted to human gene symbols, whatever the organism studied; row order is not kept.

Genes (5): EZH1, EZH2, GAPDH, KMT2A, SUV39H2
Column: ijms-24-01860.nxml--Genes
Caption: Hercules, CA, USA. Primers specific for E-cadherin, MLL1, SUV39H2, EZH2, and GAPDH were used (**Table 1**)  The table represents the genes and their respective forward and reverse primer sequences used for qRT-PCR analysisE-cadherinN-cadherinMLL1SUV39H2EZH1EZH2GAPDH

Paper: PMC9915876
